Paper: PMC10128025 (part 1 of 2)
Gene lists read by software from the paper's tables and supplementary files (Rummagene). Names were converted to human gene symbols, whatever the organism studied; row order is not kept.

Column: mbio.00107-23-s0007.xlsx-CA01887_inf_vs_uninf_FDR_0_01-GeneID
Genes (1376): MICAL3 STC2 RABGGTA SPAG4 ID1 PLEKHH3 HK2 SECTM1 TAF1C ITFG1 EIF4EBP2 EI24 FBLN1 EIF2AK2 TRAP1 PYM1 SNAPC1 MAF FXYD3 NECTIN4 UTP14A NPC1 CTIF CAPG STARD7 MINDY2 CCT7 SOX4 TCF7L1 PRP4K EHHADH FAM162A HACD3 HNRNPUL1 HDAC9 ARHGEF10L EIF1 NTF4 DAAM1 SAT2 TJP3 ADCY7 HNRNPR PICK1 ZBTB43 TTC7A ANKRD18B ALDH3A1 MROH1 LOXL2 NUP50 TBC1D3L PC ABLIM3 EFEMP2 CKB ZNF276 MEPCE TAF1D STEAP4 C6orf132 SPATS2L BTBD1 SLC1A5 IP6K2 RTL8C TNK2 MTFR1L MTHFD1 FAM199X XRCC6 GRIPAP1 PRKD2 FN1 GALT MT1X HOXD10 PTPN12 HADH EIF3I COX7C IRF2BPL CCND3 MARK4 OAS3 BAIAP3 TCEAL9 SH3BP2 STAT6 LACTB APOLD1 ANKRD18A KDM3A PLAAT4 ADAMTSL4 DTX3 METTL17 UGT1A10 TNFAIP3 KCNK6 UBE2C CELSR1 TSC1 KIFC3 BSG ITGB4 MTA2 VEGFA SLC38A5 SHANK2 HEATR6 TRPT1 AKAP12 DHRS1 PIP5KL1 ZBED8 CIT DCAF5 GMPS HMBOX1 ACOT7 VEGFB DDX5 PPP2R2D UBE2B SCD CDHR4 CRTAP ALS2CL ATP12A ZNF76 GOLGA7B RTCB GRIN2D LGALS3BP RHOT2 AGPAT4 LPAR6 UBP1 RHNO1 DTX3L NUDT5 RDH10 TMC4 PHLPP1 EXD3 IRF3 RAD9A CBX5 PFKFB3 RCCD1 WDR90 MAOA IDO1 TMEM44 TRMU PNPLA2 ARAP1 SETDB1 USP39 PHGDH TBX6 UHRF1 TXLNA IDH1 PLEKHG5 KIFC2 LRRC37B RPL34 PRELID1 ANKRD9 LRSAM1 MAPK8IP3 ARL4A INTU MAP3K9 NEURL1 INSIG2 RTL6 SDC1 TNFRSF21 GPX2 PCED1A CCDC159 TCAF2 PIH1D1 TMEM143 GCH1 GSTP1 FAM13A CYB561A3 PTPA DLGAP4 POFUT4 PRDX6 PEAR1 DGLUCY VANGL1 CHP1 LMNB2 CENPB ESCO2 FEM1B TRMT1 PRPS1 CTSS PDXK S100A10 IGF2BP2 TNFRSF10D G3BP2 KLC4 PPFIBP1 CDH5 ECI1 AKR1A1 CAPNS2 MCM2 SH2D3A MICAL1 SPG7 KIFBP GALNT7 CNTROB AAGAB PPP1R3C ANAPC2 RFC2 AZIN2 ZDHHC5 SEMA4G DDX41 CLTC RASGEF1A ACAT2 FSTL3 MCC UAP1L1 ESRRA IL1A CPA4 SSBP3 ZNFX1 C6orf141 TAFAZZIN ACSF2 ISOC1 CDK10 TGFB1 CUL7 RBM6 YBX1 HIBADH TTC27 ZNF841 ACADM VRK3 ATIC HSPG2 KDM6B CLDN4 MTAP MAPKBP1 TNS4 NTN1 ARHGEF4 SYNPO SNRPA PPP1R9B FAM111B ASF1B ATP6V0B ARSI RHOV ABCA2 PIEZO1 S100A14 WDR13 SLC25A37 AREG LANCL2 ZNF224 ACTR1A TPBG MXD1 TMEM94 NOL3 SREK1IP1 IFI16 ZNF692 NUDT3 SLC27A1 DENND6B NPEPPS DARS2 UCKL1 ADAM15 CSTPP1 CORO6 SPAG5 SDCBP2 NAB2 IGFBP6 MYH7B MFAP1 DHX9 PLEKHH2 NUP85 NPHP4 NELFCD ZNF114 UNC45A ENTPD6 EXOC1 GBP4 GRB2 SEC31B RAD52 FZD10 NDUFS2 SMAD3 MAL2 LAD1 ATXN1 SET NAPSA ANKZF1 ECM1 PSMA5 CCNL2 MOB1A ATP2C2 BNIPL HADHB MED15 SLC48A1 SACK1A AKAP9 COPS7B PTAFR DUSP5 CARHSP1 ZNF436 ERO1A AMFR DYNLL2 SAE1 TGFBI MOB3A FAR1 ARTN PGRMC2 TMSB10 EFNA1 DROSHA SNRNP70 MRPL49 GBP3 SAMHD1 FCHSD1 TSN CALU PLXNB3 RORA PHPT1 PSRC1 RPLP0 ZNF395 SNRPE TBC1D17 PXN RSRP1 LRRC20 SPINK5 CXXC1 CLSPN ZNF830 LAMA3 RNMT CRABP2 MPHOSPH8 PPM1M SMCHD1 CEP55 PROCA1 CYTH2 RFX2 PDLIM4 RAB9A HMG20B SLC35E3 TENT5A TSC2 SLC6A9 STK36 ISYNA1 PCED1B CLASRP UBXN11 ALPG SGSM2 HSD17B4 RPP25 FADS6 CGB8 WDR6 RUVBL1 FANCA DDX1 GSR RCC1 COG7 GCLC PAPLN MYADM MPRIP PLOD1 METAP1 SETD5 CEP152 DUOX2 CECR2 PABPC1 MRPL55 NIPA2 TMPO F2R ZBTB17 PRKRIP1 APLN TNFSF10 ATN1 ANKLE2 NR4A1 ABCB9 CD74 CYB5R1 P4HA1 TMEM234 MAF1 ADAR PITX1 TBC1D9B S100A9 FNDC3A UBE2S SIN3B PRDM1 NUCLEOLIN PLEKHN1 BLMH NRBP2 CLSTN3 CDC37 HNRNPAB OSMR KITLG DPP6 EFHC1 ARHGAP32 DDOST FNDC11 ULK1 NQO1 STARD3 IER3 IFI35 FCN3 CLTCL1 EXTL2 TM4SF1 ACP5 RPS2 AKAP10 PLA2G6 PTGS1 GJB2 FEN1 KLHL17 ARHGDIB PPIL2 PIK3R4 PDGFB DUSP4 SLC26A11 PLB1 FHIP2B HNRNPUL2 TPM2 DOC2A NXPE3 PPARGC1A COL5A1 KRT17 SPHK1 IZUMO4 AHNAK2 PCP2 GOLGB1 EGFR GREP1 APOBEC3B NUP42 PDLIM7 UBC PHB1 IRF1 HPS4 ATXN10 GDI1 FAM193B THEM6 PYROXD2 DDX6 DPP7 CLEC2B MYO9B TRNAU1AP RNASEH1 SUGP2 PPM1G LRP4 CEL QTRT1 POFUT2 PCNA PMEPA1 MID1IP1 LAMB3 ACSS2 RAB40C GOLGA6L2 ZNF84 RFWD3 MAP3K12 ANKRD11 CLK1 METTL22 RRM2 PCGF3 CBX6 H2AX BNIP3L DMPK IGHMBP2 ARHGAP8 ADM APOBEC3C ADAMTS13 TMEM91 ANO9 DDB2 PABPC1L GTF2IRD1 PPM1D ZC3H6 ALDH1A3 GADD45G SDC4 EFHD2 SPACDR SEPTIN2 CFAP96 PTPN11 ATG9B AP2S1 EXOC3 DAG1 TMC8 MCM6 RPL35A SMURF1 ZNF600 CEP250 LMO4 NCOA4 AP5M1 ADRB2 AHCYL1 LRRC75B CCDC47 WNT4 RAB25 PARP6 MST1 MOV10 CHD6 FOXA1 CDC123 FST C20orf96 UBE2I RASA3 SIRT7 MYL9 SMARCA2 CDK18 TP53 ACAP3 RIOX2 ATP5F1A TOP3B HDAC6 ABHD4 SH3PXD2A PLOD3 HILPDA SPATA20 RNASE7 RFNG DDIT3 CARD14 ITPR3 RRM1 UBE3B GNS HNRNPF UMPS NAXE UBR4 STK11IP USP49 LRRFIP1 PPP1R3G ACTMAP NPIPB12 KXD1 PCNX2 RBPJ DOCK6 DOCK5 MIEF1 DYNC2I1 ENO2 NARF TUBB4B WDR45B SEC61G COL17A1 ANXA3 WHRN MATCAP1 LAMA5 OGT EDN2 UNG AP1B1 HTATSF1 MTMR11 PSMD2 MIDN SEPHS2 GAK AIMP2 GDPD3 CREBRF OGA LMNB1 B4GALT5 LGALS1 LIG1 CATSPER2 RAB5IF SALL4 APOL3 C8orf58 BRD10 CABIN1 TBCE SLC30A5 ZNF274 COA7 LOC728392 SNX33 WSB1 EPS8L1 DRAP1 SYTL1 CUL9 SEMA4B TTF1 SFPQ PPFIA4 NAXD PISD IRS2 ALPK1 SRRM1 SLCO4A1 PGF RPA1 TRIML2 CLMN ILF2 TPX2 MORC3 MYBL2 VIM TIGD1 PLEKHG2 MSRB1 ZMYM2 EIF4G1 C1QBP ARF5 CLU S100A13 NGEF COL1A1 NUDT16 EVPL CYBRD1 ANGPTL4 RBBP7 DENND3 UNC13D ARHGAP33 PPP1R15A GPI LMBR1L POMT1 WDR76 MKNK2 CHKB LDB1 ADSS1 ATP1A1 PEF1 POLR2J3 CA12 XRCC5 CHRNB1 CSF2 DNAJB1 CWF19L2 ZNF367 ING4 KLF7 GINS3 MBD1 CHTF18 CROCC CLIP3 RELT ALDH9A1 MAST2 PLXNA3 PFKFB4 P4HA2 UPF2 ZNF699 PRDX5 PMM1 RTN4IP1 PPP1R3B AURKC PSMD11 EMP3 ATP5F1B EPS8L2 CBFA2T2 GYS1 UBE2L6 POLR1D HOOK2 RNF24 PPP2R5B LRRC47 RCC2 RASAL1 CRIP2 ZNF160 PNRC1 RHOA PIGS WDR37 PNPO YWHAH DUOX1 LONP1 STRAP MDGA1 PKP3 IDH2 PHKG1 GATA3 ALDH3B2 ACADVL FYTTD1 ELF3 DGKA PAG1 NLRP1 PROSER2 SMC1A POLR3H ADAMTS14 SLC4A3 PIGL TM4SF19 DDX11 CCHCR1 GDI2 NFIL3 GTF2IRD2 PRMT6 DENND2C ZDHHC7 C1orf116 FHL2 RHBDF1 FDFT1 EHD4 HMCES QSOX1 TTPAL FLG LIMS2 PSMD1 GRB7 SNAI2 ZMPSTE24 ZNF337 SAXO4 HAS3 RFC3 TUBG2 MRPS18A TMT1A ZSWIM8 PLCD3 TMEM259 HOXA1 COX6B2 KPNA2 COL7A1 CRKL ARID3A PNCK SLC1A3 DNAAF9 ICAM5 ETF1 TWF1 RBM5 FOSL1 NPIPB5 PLEKHA4 SAMD4A KAT2A ANKRD12 ABCC3 TMEM109 RTP4 GORASP2 FKBP4 ANKRD13B PARP14 SLC30A10 S100A16 SEMA3B CIAO3 FBXO42 PEG10 SLC47A2 MMS19 RLF RPN1 CDC6 ZNF266 OBSCN PCOLCE DHPS ALDOA SLCO3A1 DST STAU1 DGCR6L USP40 RPSA NUB1 HSPA2 ME1 HDAC10 REEP4 FN3KRP YEATS2 AMIGO2 JAG2 IFIT3 TFDP1 MSANTD3 PLOD2 HNRNPK LIPA FAXDC2 GPR146 YTHDF1 CSTB HDGF SUPT5H DNASE1 NPL RSPH3 MRPS12 ADCY4 LDHA DBF4B MCCC2 DAPK3 KRT5 WBP2 ST3GAL4 TBX19 CA9 RAB1B C8orf33 BTN2A1 LRP1 SIDT2 DHX38 IFFO2 SH3GL3 SERTAD2 INTS11 PLCG1 FAM219B STIP1 HSPA4 MAN2C1 CBLN3 ANKRD37 GGA3 DHDH RELA WDR59 KLC3 PATJ MRNIP RIOK3 ATG4B RIPOR3 COL28A1 CAPRIN2 GLO1 PRKAB2 TUFT1 APOL6 SURF4 SZT2 PNISR BAK1 CAPN12 IQGAP3 MNMIP1 TCP1 ENOSF1 NLGN2 TNFRSF25 DQX1 AHSA1 PLD2 KDM4B BAG2 DTL ZMYND8 RICTOR ZFP36L1 MYO15B ARL4C AOC1 TALDO1 A4GALT TMEM184A ALPP MPZL1 PGD CLINT1 NAA50 ADIRF CHMP4A IDE DUSP6 TBCA FOSB NADSYN1 GOLGA6L7 KRT8 CNP GGA1 DNAJA1 TOP2B SNCG YOD1 ASS1 POMGNT2 ZNF83 MYLK GDF15 ZC3HAV1 SREBF1 SAC3D1 CEP290 IFI44 IL1B LYPD3 RALGDS ASXL1 POGZ CENPT ZNF526 TUBA1B PCSK4 KCNMA1 CCT5 PGGHG MIMS1 NDRG1 ATXN2L ELAC2 TPCN1 CDK5RAP3 RFX5 IFT172 MAT2A CTSD GOT2 NPHP3 RIOX1 ACTG1 ERG28 BCAT1 TNNT1 CD55 RNPEP CBS SLC6A8 SLC75A1 PIGT CLK3 SLC30A6 NCOA7 PAN2 SP6 RTL8A PHKA2 ITGA2B EML3 CDCA3 PLXND1 HELZ TAGLN TXNIP CSNK1E PTDSS1 SACK1B NPIPB4 TMEM41B DDIT4 KDM5B ZNF292 SCAPER ATG14 TNFAIP2 DNAH2 XRN2 NFKB2 KCTD11 AGPS ABCD4 IARS1 SEC22B WASF2 LTBP4 NAV1 BRD8 NEIL1 AZIN1 HERC6 SMARCD3 BCKDK HSPA6 IL33R UQCC1 ANO8 PFKP KLF6 F3 MAGEA4 NDUFB9 MZF1 CD82 KIAA0319L STIM1 DUOXA1 NBEAL2 CAMTA2 STRBP EIF5A DHCR24 HSD17B2 TP53I11 GLUL LAMP1 AIFM1 TMC6 TOR3A GIPR ZNF511 NDUFB11 PSMC3 ZNF548 WASHC1 RAB34 SCARA3 FLCN DNM2 STAT1 PPP1CA SRRM2 TMEM62 ITGA5 EFCAB14 COL27A1 PTK2B NUDT21 CCNG2 CALD1 EZH1 TJAP1 ARHGAP30 TGFBRAP1 ANXA8L1 PSMB10 NHERF1 GTPBP2 BCAR3 MCM3 SFI1 ZHX1 ATRX PKD1 CEP164 ARID3B ACTR2 TROAP EEF2 PDK1 PTPRM TBC1D8 ELOA HS6ST1 FBXO44 DIP2A CALML3 TRIM14 RTN2 CD93 OGFOD1 NBPF26 CDKN2C COPZ1 DAPK2 EPHB2 ARHGEF7 TMEM45A SPOCD1 NBPF14 SLC44A2 ELMO3 ABCE1 FHIP1B SNRPC YPEL3 ARID4A HR ARF3 PCYT2 NHP2 LRR1 CEP295 PLIN1 SIGMAR1 PPP1R12C ANXA11 EXOC7 CCT3 MMP15 EME1 CAPRIN1 CHD2 NABP1 YPEL4 AHDC1 B4GAT1 PTPRH BCL11B NPIPB2 ZNF318 CGB7 KRT79 CREG1 HSF4 PRPF19 SYNCRIP KNTC1 PFKL CHPF2 TCF25 IL6R EPS8 ZMYM4 SCX DCAF15 D2HGDH EGLN3 IGSF9 WARS1 ADCK2 CTPS1 FOSL2 PPP1R13L SND1 TANC2 RHBDF2 CLDN1 NARS1 API5 DIS3L AVPI1 ARHGEF1 ASCL2 CALR CLCN6 MED24 ANKRD36B ZNF558 SRPRB SHISA5 GATA2 RNH1 OSBPL7 LPIN3 ANG WDR54 BMP2 GSPT1 ATAD5 APEH PLXNB1 MCM4 CALCOCO1 ZNF419 MRPL28 PLS1 FUCA2 PPP1R3E ENSA RBBP4 DNHD1 TUBG1 JMJD6 ALDH1A1 FASN HSPA1B OTUD1 WDR82 GGT7 MED18 FADS3 RTN3 SYK TGFB1I1 CEP72 HLTF AMPD3 ERRFI1 BPTF FLNB GJB6 NSD1 ZFYVE19 NOLC1 HEMK1 OSBPL2 MIGA2 GRAMD1A SHMT2 THBS3 USP38 MMP17 VCP AP1G2 GALE PARP9 ATP6V1H BNIP3 MINK1 ICMT IL18BP FABP5 ISG15 ANXA8 RNASET2 RECQL5 PARP1 SMTN SETD7 MCM5 TRADD ARHGAP40 NGFR CXXC5 AMD1 TRIM28 PPARD BHLHE40 MLEC ARLN CNPY3 PPP1R8 TIAL1 BLCAP HSD17B10 H2AC6 PSME3 ALDH18A1 BRD9 HGS CASK NPRL2 C14orf132 PFN2 FNIP1 CMPK1 TUBA1C DOCK8 ABTB1 CCDC88B POLR2J2 TRAM2 PTHLH MAP3K6 FADD AHCY ASB13 GUCD1 SLC2A1 SYT7 EGR1 TKT TNS1 PCNT EVL LAMB2 GDPD2 CBR1 GPX4 DDRGK1 CRYBG2 NISCH ACOT11 MAFF ZNF211 FH ERICH1 TCIRG1 PSAT1 NT5DC1 ALDH1A2 LAPTM4B LSM14A HOXA7 TSPAN15 GPATCH1 RGS12

Column: mbio.00107-23-s0007.xlsx-CA01887_inf_vs_uninf_FDR_0_01-Gene_name
Genes (1377): FABP5 UBC ASF1B GOLGA6L2 AREG TRIML2 BLMH SLC38A5 CLK1 NABP1 WDR6 GINS3 HMBOX1 BHLHE40 SAT2 MYO15B ALPG PEF1 ST3GAL4 MFAP1 CROCC NAV1 FXYD3 NLRP1 WDR59 PCNX2 LGALS1 CEP250 TMEM234 PGD PROCA1 ZMYM2 TCF7L1 WDR54 ZC3HAV1 ANXA3 HLTF DUOX2 MRPS12 ERICH1 CNPY3 FCHSD1 P4HA1 PLB1 YTHDF1 RSRP1 ECI1 PLCG1 LMO4 MRNIP CD82 ZNF419 CDC123 OBSCN CREG1 SLC30A10 DENND3 UBE2B MAL2 ITGA5 ANKZF1 MAP3K12 RELT NBL1 PLEKHA4 TGFBI TGFB1I1 RLF POGZ SRRM1 ARL4A BNIP3L NQO1 AKAP9 HOXD10 PDLIM7 ATP6V0B ZNF395 GGA3 PROSER2 ARF5 MRPL28 DHX38 EPS8 ALDH9A1 PSMD2 RTN2 BPTF ACOT11 DPP6 ELF3 TM4SF1 PPP1R3G MMP17 PIGT PTDSS1 CIT FN1 CNP YBX1 TTC27 NIPA2 KRT17 FLCN COA7 KLC4 ZNF511 ATIC CECR2 COL7A1 SND1 ACSS2 EIF1 LRRC20 HK2 MAGEA4 DDX1 UBR4 AHDC1 ESRRA PTK2B TRIM14 TMC4 ANKRD18A PTHLH OAS3 PPM1M CWF19L2 CEP164 APEH KPNA2 F3 PYROXD2 DAAM1 CHP1 TNFAIP3 DDX11 EXOC7 ALDH1A1 ZNF292 ANKRD13B TNFAIP2 EPS8L1 USP49 ENO2 GBP4 CLINT1 LRP4 ZNF699 SLC30A5 ALDH18A1 RFWD3 MATCAP1 RNPEP METTL17 ZNF160 RIOK3 FAM199X FN3KRP BNIPL RFX2 DYNLL2 PLEKHH3 BAIAP3 PSMC3 UBE2C ARID3A NEURL1 ATG14 DIS3L WASF2 TNK2 ANXA11 SLC30A6 IDE MAP3K9 PEG10 PC DLGAP4 CAPG SCD WSB1 PABPC1L MINK1 SOX4 RAB5IF TBCA CTSS MST1 BSG EFHD2 KIFC2 PPM1D IFI44 FAR1 UBE2S RHBDF2 GJB2 LRR1 PPFIBP1 CSF2 TROAP ABHD4 TRAP1 METAP1 DNAJB1 CDC37 PPP1R12C NBEAL2 PMEPA1 CIAO3 LAMB2 MPHOSPH8 PARP14 GRAMD1A STK11IP INSIG2 RBBP4 ZNF114 ACOT7 ADIRF ZNF83 GPR146 CSNK1E CHMP4A APLN IDO1 NAXE SIN3B IFI35 ISG15 RBM5 PEAR1 EI24 UTP14A SPG7 RBBP7 RPN1 STEAP4 PIGL CHKB HSPA2 SNRNP70 CD74 MIMS1 CTPS1 OSMR TXNIP ILF2 CLTCL1 MAFF CCT5 CXXC1 GRB7 FEM1B ATP5F1B DGLUCY HSPA1B CATSPER2 CCT7 CLMN NFKB2 PSAT1 PGRMC2 POLR3H CDC6 VEGFA RBPJ GDPD3 HSD17B10 D2HGDH KITLG SREBF1 VCP PNPLA2 ARTN ZNFX1 CCDC159 RPLP0 DARS2 TNFRSF21 PLD2 JAG2 ECM1 GJB6 HNRNPAB PLEKHG2 ZNF526 CELSR1 SZT2 ZDHHC7 EGFR ABCE1 MCM3 CCHCR1 HEATR6 AHSA1 MIDN PIH1D1 ZNF830 MORC3 BCKDK CARD14 FH DNASE1 SMURF1 DPP7 CLDN1 LANCL2 MLEC NEIL1 STRAP H2AX SNX33 NOLC1 OGFOD1 TGFB1 TENT5A GLUL COPS7B PPM1G SDCBP2 PIK3R4 SH3PXD2A ATAD5 PCED1B ANKRD12 ABTB1 GPX2 MRPL55 GOLGA6L7 EZH1 DNAH2 DDX41 PLOD1 DGKA UBP1 ANXA8L1 BRD9 SLC4A3 GYS1 EIF4G1 ELOA PLXND1 BRD10 LMNB1 ADAMTSL4 SEPHS2 SMARCA2 CCND3 STC2 PAG1 IGF2BP2 CLSTN3 ASS1 GTPBP2 RABGGTA ALS2CL RTN4IP1 KLF6 TBC1D3L AAGAB GDI1 LIMS2 ZNF436 XRN2 TMEM259 ARF3 DOCK6 PHB1 EML3 SIGMAR1 MID1IP1 DTL CA9 DQX1 TKT PATJ PHKG1 SYNPO SACK1A HSPG2 KAT2A MYH7B ZNF841 RFC3 GMPS IARS1 AKR1A1 TMPO NAXD PPARD PLAAT4 GTF2IRD1 MICAL3 SIDT2 CAPNS2 PICK1 TCF25 FBXO44 SEMA4B ZNF692 SETD5 GDPD2 CYB5R1 NUDT16 DHCR24 ANKRD36B FNDC11 PRPS1 ABCD4 SYNCRIP CCDC47 OSBPL7 PSMB10 PLCD3 SEMA3B RAB40C SRRM2 SSBP3 CENPB GATA3 FAXDC2 WBP2 RTP4 RPS2 ZNF548 BAG2 LOXL2 NR4A1 DHPS PRMT6 ALPP MINDY2 SLC47A2 RUVBL1 UBE2L6 PPP1R3E FADD WHRN AOC1 PCYT2 GPI CYTH2 CLSPN SYTL1 YPEL4 TPM2 ZC3H6 TMEM45A ZNF337 KDM5B PLEKHH2 MXD1 ATG9B SLC35E3 HMG20B FNIP1 HADH CXXC5 WARS1 ASB13 FST CLASRP MROH1 GRIN2D PRPF19 USP40 PRDM1 LDHA LIPA IL1B PDXK ALDH3A1 TXLNA BCL11B XRCC6 NECTIN4 DDRGK1 FZD10 UHRF1 IER3 PGGHG WDR82 YWHAH FBLN1 CYBRD1 IGHMBP2 RECQL5 MSRB1 NLGN2 MMS19 DENND6B SETD7 CLK3 RFNG HACD3 TMT1A CALU ZNF224 FAM219B CCDC88B FBXO42 EGR1 KLF7 RPL34 ARHGEF4 ZNF211 RAB9A LAMP1 NBPF26 ARHGDIB BLCAP AZIN2 EDN2 TMEM143 MRPS18A AP2S1 GAK RNMT ITGB4 HMCES GALE DHX9 CRABP2 SNRPE RASGEF1A TMEM184A S100A9 EXTL2 SLC27A1 TANC2 BRD8 LPAR6 KIFC3 HDAC9 ZSWIM8 EVL AKAP12 ALDOA TRNAU1AP AIFM1 RCCD1 IRF2BPL HNRNPR PDGFB PSMD1 HERC6 MAPKBP1 RORA AURKC STARD3 DUSP6 GADD45G SHMT2 TCP1 CEP290 IL1A POFUT4 TTPAL SUGP2 ZMYM4 NUDT21 PMM1 CD93 IFIT3 HSF4 APOBEC3B ABLIM3 SLC48A1 ZNF276 CUL9 APOBEC3C PRKRIP1 MMP15 CAPRIN2 XRCC5 SALL4 ISYNA1 IL6R TUBG1 SMCHD1 HSD17B2 NDRG1 PCNT KRT79 ZBED8 IDH1 KRT5 GOLGB1 ARHGAP32 RAD9A ARHGAP30 FKBP4 TRIM28 CCT3 LACTB RELA ADCK2 TBC1D17 NUDT5 FHIP2B DCAF15 RSPH3 ID1 SHISA5 IDH2 EPHB2 RPSA RNH1 STK36 THBS3 EIF5A VRK3 PRDX5 APOL6 SIRT7 PTPRM TGFBRAP1 C6orf132 TPCN1 DDB2 ARL4C THEM6 TMEM91 IFT172 FSTL3 AMPD3 ICMT RASAL1 PCGF3 CALCOCO1 SET DENND2C BMP2 USP38 NPHP4 SECTM1 PPP1R9B FUCA2 CLIP3 BCAR3 TRMU PCOLCE RDH10 SNAPC1 PLEKHG5 ADAM15 DNAJA1 LAPTM4B ACTR1A MYO9B VEGFB DAPK3 ZNF600 FNDC3A LAMB3 RHBDF1 ANKRD37 EHD4 SPINK5 TUFT1 GPATCH1 STAT6 IQGAP3 INTS11 CHRNB1 HOXA7 PARP9 EMP3 NHP2 NUB1 IL33R SEC61G KNTC1 ACTG1 PABPC1 PCED1A CEP72 ARHGEF7 NPRL2 NBPF14 S100A16 COG7 KDM6B TUBB4B EFCAB14 CDKN2C RNASE7 NDUFB9 ERG28 DNAAF9 NAPSA ERO1A ALPK1 TRPT1 ATP5F1A GREP1 DDIT4 RNF24 MTA2 OSBPL2 PHLPP1 CBLN3 APOL3 DHDH IP6K2 NPIPB3 HADHB KDM3A TFDP1 TMC8 ZNF318 ABCA2 ASCL2 HSPA6 HOXA1 PFN2 CORO6 DAPK2 PKP3 AHNAK2 RAB1B LTBP4 TMEM94 MSANTD3 GSPT1 AP1G2 CDK10 MAPK8IP3 VANGL1 NUP42 SEC31B C20orf96 SNAI2 DNM2 BCAT1 ITGA2B ANAPC2 DDX6 SP6 UNC13D FASN ESCO2 DCAF5 MED15 MOB3A REEP4 CCNL2 GALNT7 HGS CRIP2 HTATSF1 MPRIP FANCA ZFP36L1 PAPLN SACK1B ZMPSTE24 C6orf141 ATP12A PFKP OGT TBX6 CKB CSTPP1 RPL35A SPATA20 DUOX1 SLC1A5 UPF2 TMEM44 MTFR1L ATP1A1 SPATS2L SPOCD1 SYT7 LYPD3 DDOST SNRPA NPEPPS WNT4 ABCB9 PFKFB4 FHL2 PTPN11 MAP3K6 CD55 ADCY7 MAF CLDN4 TSC2 PPP1R13L GBP3 FAM13A P4HA2 COL1A1 ATXN2L ARID3B TNS1 FLG EXOC3 TWF1 SAMHD1 MIEF1 STIM1 ZDHHC5 B4GALT5 LRRC37B EFEMP2 SH2D3A ACTMAP SDC4 TOP3B PRELID1 DBF4B SLCO3A1 ELAC2 NOL3 PKD1 LDB1 PRDX6 HEMK1 SEMA4G WDR45B KXD1 PLA2G6 ZBTB43 MAOA KLHL17 PTPRH RCC1 CYB561A3 NDUFB11 PLEKHN1 UBE2I PNCK TJAP1 ZBTB17 PTPN12 TSC1 GGA1 FOXA1 JMJD6 WASHC1 NPC1 SPAG5 LRRFIP1 ITPR3 G3BP2 OGA CLCN6 MIGA2 NT5DC1 YEATS2 LONP1 ARSI ARHGEF1 BTBD1 ARID4A SNCG ADAR TRADD CLU ISOC1 AKAP10 MAN2C1 GIPR TIAL1 DROSHA CDHR4 SMTN PLIN1 AMFR ALDH1A2 HIBADH RHOT2 ANKRD9 POLR1D WDR76 RFX5 TSPAN15 PFKL ADCY4 IRS2 ALDH3B2 SAE1 ENOSF1 FADS6 GGT7 METTL22 SUPT5H GRB2 NXPE3 ADRB2 PPP1R3C FHIP1B TAGLN TNFRSF10D ZNF76 OTUD1 ANKRD18B RTCB RTL8A PDLIM4 MYBL2 RHOV PRKD2 AGPS TOP2B PPARGC1A ARLN RIOX2 ADSS1 HOOK2 CAPN12 DOCK5 ACADVL SPACDR ALDH1A3 DUSP5 AMIGO2 DAG1 CEP295 NTF4 TMEM41B SLCO4A1 TCEAL9 PCNA SLC25A37 PIGS NARF GTF2IRD2 QSOX1 TRAM2 SYK RNASEH1 GCH1 SAXO4 BAK1 EFHC1 SLC44A2 DDIT3 LAMA5 LIG1 LSM14A ATN1 PSMD11 C8orf33 KCNMA1 ZMYND8 C1QBP MOV10 NTN1 PLXNA3 PHKA2 CHD2 SPAG4 PHPT1 HDAC6 PLOD2 EXD3 SLC6A9 QTRT1 SERTAD2 CUL7 LPIN3 A4GALT GCLC EIF2AK2 USP39 RRM1 LGALS3BP TIGD1 SLC2A1 RHNO1 ACAT2 ELMO3 PLOD3 TCIRG1 SEC22B ULK1 ATRX CDCA3 S100A10 PTPA CBX5 FOSB ZNF266 AHCYL1 ANG TNFRSF25 DMPK AVPI1 EME1 COL5A1 HPS4 TCAF2 CEP55 MCCC2 CAMTA2 SPHK1 MOB1A FAM111B FAM193B PTGS1 TUBG2 RPA1 STAT1 LRSAM1 TBC1D8 HSD17B4 KIFBP DTX3 SCARA3 CREBRF ZHX1 PIP5KL1 TP53I11 NPIPB2 INTU PPP1R15A PPIL2 TM4SF19 NHERF1 WDR37 MT1X MAST2 HR NPL MAT2A PPFIA4 GSR WDR13 ETF1 DRAP1 PPP2R2D ADM KLC3 ADAMTS14 SAMD4A AMD1 HELZ TNNT1 NUDT3 IFI16 PARP1 TNFSF10 ADAMTS13 FCN3 YPEL3 DIP2A MED18 IFFO2 SMARCD3 AP1B1 TTF1 PSME3 RTL6 NCOA7 ANKRD11 STRBP TUBA1B LAMA3 MCM5 MCM6 PLXNB1 PPP1R3B UNG PPP1CA MARK4 MCC PDK1 CRYBG2 SDC1 SLC26A11 RPP25 GRIPAP1 HSPA4 TAF1D SFI1 HILPDA DHRS1 HDGF CARHSP1 MPZL1 CRTAP MCM4 SLC75A1 DOCK8 ABCC3 C1orf116 CEL PRP4K TAF1C NUP50 MZF1 TALDO1 SCAPER PLXNB3 NPIPB4 CALR GSTP1 PNPO LRRC47 NRBP2 MTHFD1 GALT PSRC1 DDX5 CNTROB DOC2A COX7C NCOA4 ATP2C2 ATP6V1H ZNF274 RIPOR3 ACTR2 MBD1 STIP1 HNRNPK MTMR11 CLTC PAN2 GATA2 AP5M1 PIEZO1 PPP2R5B CDK18 TSN CTIF HNRNPF RBM6 SRPRB TRMT1 IGFBP6 RRM2 GUCD1 NFIL3 ANO8 MCM2 CHD6 SMAD3 EFNA1 ASXL1 MYLK PHGDH MRPL49 ACAP3 DUSP4 CDK5RAP3 SMC1A CDH5 FOSL2 BTN2A1 MED24 CFAP96 RAD52 MTAP RAB25 GOT2 ZNF558 CCNG2 TMEM62 PISD CSTB CTSD SFPQ ZNF84 ARHGEF10L TNS4 NUP85 MYO18A H2AC6 EEF2 KCNK6 NSD1 IZUMO4 NUCLEOLIN HNRNPUL2 SH3GL3 LRRC75B PSMA5 TBX19 CAPRIN1 SLC1A3 TOR3A SCX FDFT1 COL28A1 AGPAT4 TMEM109 SAC3D1 CEP152 FEN1 NGFR DYNC2I1 TTC7A CRKL HDAC10 EXOC1 ARHGAP40 NAB2 SNRPC SLC6A8 PCP2 STARD7 HAS3 NAA50 GOLGA7B PITX1 MDGA1 COPZ1 TJP3 DST IRF3 NARS1 CALML3 RALGDS RIOX1 UBE3B RICTOR VIM CENPT YOD1 UBXN11 MEPCE AZIN1 NELFCD WDR90 ANXA8 SHANK2 ACP5 CGB7 IGSF9 AHCY GNS AIMP2 EIF3I NPIPB12 KCTD11 NPHP3 EHHADH UNC45A PXN PYM1 PARP6 CHPF2 B4GAT1 PFKFB3 RASA3 IL18BP NGEF API5 PCSK4 NISCH ARHGAP8 MYL9 FLNB CLEC2B POMT1 UCKL1 ANGPTL4 UGT1A10 FAM162A CABIN1 COX6B2 RHOA ATXN1 RFC2 CBX6 DUOXA1 MICAL1 GPX4 TPX2 S100A14 C8orf58 DGCR6L COL17A1 CBS HS6ST1 CA12 NADSYN1 CGB8 TMC6 UMPS RTL8C CASK ING4 EIF4EBP2 SREK1IP1 FADS3 RTN3 MYADM FYTTD1 UQCC1 ENSA POFUT2 RCC2 LMBR1L TBC1D9B ZFYVE19 MNMIP1 EPS8L2 NPIPB5 PNISR IRF1 ANO9 CBR1 PGF PRKAB2 STAU1 PPP1R8 UAP1L1 ATG4B DTX3L FOSL1 ARHGAP33 MAF1 POLR2J2 S100A13 PLS1 CALD1 POLR2J3 F2R KIAA0319L SEPTIN2 HNRNPUL1 SH3BP2 CBFA2T2 GORASP2 LAD1 SURF4 GLO1 C14orf132 PTAFR NDUFS2 RNASET2 ATXN10 TMSB10 TBCE TUBA1C ANKLE2 PNRC1 MKNK2 RAB34 ACADM RGS12 ARAP1 KDM4B POMGNT2 ZNF367 ITFG1 CMPK1 SETDB1 EGLN3 ME1 CPA4 BNIP3 ENTPD6 COL27A1 LMNB2 GDF15 ICAM5 TP53 ACSF2 LRP1 ERRFI1 KRT8 SGSM2 CHTF18 TPBG APOLD1 DNHD1 EVPL GDI2
